Source: Rummagene, which extracts columns of genes from supplementary tables. Genes are given as human symbols even where the study used another organism, and not in the table's order.

Genes (191): RPS20, NGDN, MCCC2, RPS3A, RPL17, MYH9, LYZ, MAST3, TENM3, EIF2AK2, NOM1, NOP58, WDR17, SEC62, PACRG, TFEB, RPS8, AKAP9, VIM, RPS4X, RB1CC1, TGM2, LAS1L, RPS15A, RPS27A, TUFM, RPS23, RPL10A, PHF6, RPL23, SPRING1, HK2, RPL37A, TBL2, RPL23A, RPL18, RPL10, SLC25A5, RPL22, JUP, MRPS12, CCDC59, PC, RPS3, NOP10, RPL22L1, ARHGAP39, RPS15, NOC3L, HNRNPUL1, CLCF1, C11orf98, DUSP26, SLC35B1, GNL3, VANGL1, FBLL1, RPL8, HSPA8, RRP1B, DLEC1, IP6K3, ACACA, AURKAIP1, SPATA7, EXT1, DDX41, TCOF1, NOP56, HNRNPM, C1orf226, RNF169, PRSS3, RPS19BP1, BBX, RFC1, HBA1, RPL21, RPS11, SMIM5, RPL19, MTDH, RPS10, RPL24, RPS29, RPL27A, TMTC3, OR14A2, SLX9, H1-0, RRBP1, SYNE1, RPL26, RPL4, RPS6, RPS18, ZNF106, RPS14, AATF, RPS27L, RPL38, RPS26, SDAD1, CKAP4, TFDP2, RECQL5, VPS13B, FAU, CEP104, PABPC1, RPL7, TTF1, RPS2, RPL36AL, GAR1, TUBB4B, MCCC1, DCD, KAT6A, TNK1, KNOP1, NOL10, SPATA19, RPL34, CUL5, HSPA5, RPL35, HBD, MLX, PPL, MYBBP1A, RAB3GAP1, ZNF850, RPL37, NOL9, H1-2, RPS6KA6, RPS13, POU2F3, KIFAP3, MOV10, CASD1, KTN1, CAP2, HBB, RRAD, CEP78, PCCA, RPL13, TXN, NSA2, RPL28, FASTKD2, RPS16, C1orf35, RPS25, OR5K2, RPS27, RPS7, RPS24, EPPK1, ZNF646, RPL13A, PARP1, TUBB, LRRC59, ZMYM1, SGO2, PRKCG, SPICE1, DSP, ZNF516, LYAR, SCN4A, FBL, LGALS1, RPL36A, RPL29, PCCB, RPL32, MYO18B, DKC1, IRAG2, GRPEL2, GPATCH4, CHST11, EPS15, C16orf96, VWA3B, SPANXN5, TCP1
Column: pnas.2514521123.sd03.xlsx-HEK_peptide1_Raw_data-Gene_names

Genes (141): LYZ, JUP, CCDC59, SGO2, RPL28, IRAG2, MYH9, HBA1, MOV10, NOL10, PARP1, RPL24, RPL21, RPS29, MCCC1, C11orf98, RPL37, HSPA5, CKAP4, GPATCH4, RPL19, RB1CC1, KRT6B, RPS24, SLC35B1, AURKAIP1, RPL23A, NGDN, HNRNPM, NSA2, HNRNPUL1, RPL13, MTDH, MCCC2, DKC1, ZNF850, ZMYM1, TXN, HSPA8, H1-0, C1orf226, PRKCG, RPS27L, FBLL1, RPS2, NOM1, PC, RPL38, PACRG, DDX41, RPL36A, HBB, RPS3, SDAD1, VIM, RFC1, RPS18, RPL22, RPS6, SPATA19, NOP58, LYAR, RPS15A, RPS27, GAR1, SPRING1, RPS8, RPS15, WDR17, MYBBP1A, TFEB, RPS14, SPATA7, RPL4, DCD, FBL, RPL34, RRP1B, TTF1, SLX9, RPL29, RPL23, RPL17, PHF6, RPL22L1, RPS16, CUL5, RPS3A, RPS19BP1, ARHGAP39, TUFM, KNOP1, TENM3, PCCA, CEP78, PRSS3, RPL36AL, NOL9, RPL27A, RPL10A, RPS11, ZNF106, TBL2, TCOF1, KTN1, TCP1, SEC62, RPS7, NOC3L, RPS20, LAS1L, SPICE1, RPS23, MLX, NOP10, NOP56, RPS25, RPS13, CLCF1, KAT6A, RPL32, TGM2, RPL37A, FAU, AATF, RPL8, BBX, LRRC59, RPL35, MRPS12, C1orf35, VANGL1, RPL18, RRBP1, RPL7, GNL3, HBD, RPS4X, ACACA, RPL13A, PCCB
Column: pnas.2514521123.sd03.xlsx-HEK_Protein_Raw_Data-Gene_names

Genes (2286): CAD, IGF2BP3, DLST, SYNGR2, CHEK1, INTS3, TMEM33, CSTB, MRPL15, RPS3, NUMB, MRPL10, PHB1, ARMCX5, RNASEL, EEF1B2, XRCC6, PRKDC, ZNF800, MICU1, S100P, WDR13, S100A14, GTF3C3, MIS18BP1, RRM2, KLF1, GSS, CNTNAP2, CASP14, TALDO1, USP42, NPM1, SETX, BYSL, CDKL5, SNRPB, NOL9, USP36, WDR36, ACTR1A, ZNF653, POM121, UTP18, DNAJB11, ACACA, GAPVD1, REL, CEP57L1, RCN2, DDX28, CTCF, PPM1F, STRBP, ALOX12B, MYH7B, ZXDC, USP10, DSC3, ZCCHC17, PUS1, NOP14, HADHB, NMT2, FAM204A, ANKZF1, KLF3, JAK3, VDAC1, CLASP2, DIS3L2, UBA52, SERPINB7, ANKRD12, PRKRA, GOT2, CKAP5, MAP2K3, SERPINA12, C1QBP, SP3, RPS20, POP5, FANCD2, RRM1, DHRS7B, SPATS2L, H4C16, PLEKHF1, MRPS12, RPL37, AIM2, SFPQ, PCBP2, PRPF3, NRAS, ERP44, POLE, GOT1, ZNF595, PSMA5, DDX54, DAXX, MRPS10, RNASE7, KRI1, SERPINB12, OTC, CDC37, KLHL12, AGO2, MRPS7, H1-10, RPL35, TELO2, UBN2, ZNF638, ZNF574, MTF2, DTWD2, ZCCHC3, DNTTIP2, MYO9B, CGGBP1, LGALSL, GPATCH1, PPFIBP1, ATP23, ALDOB, HACD3, ARAF, CENPP, ALDH5A1, SMARCA4, SGPL1, RPL23, KARS1, EIF2S3, SUB1, TUBGCP4, PTPMT1, JUP, GCDH, ZSCAN29, NT5DC2, TARBP2, MRPL9, RPP38, NDUFA11, AAAS, DYNC2H1, SLX9, THOC2, MSH6, AKAP8, RALYL, RPL29, NGDN, TIMMDC1, ZBTB38, BLM, SNRPA1, AHNAK, MTMR11, KPNB1, ASH1L, LACRT, PRSS3, CCDC47, RRP1, SEPTIN9, IFRD2, BRD7, POLR3D, TNPO1, FLG2, CDC7, GCC1, RPP30, PTBP1, UBE2J1, EED, ACADM, PRDX3, TLN1, RPS16, SLC25A17, SLURP2, CCT6A, DNAJA2, MRPS21, TMEM177, RPS25, CCP110, NDUFA6, MRPL4, XRCC5, CBX8, NCAPG2, RAB10, PHF19, FBL, NAMPT, JCHAIN, KIAA1586, TRIM25, TMCO1, MAP2K7, MCM8, RPL35A, TAF3, PHRF1, PTPRJ, HNRNPH1, NOP16, SMC3, ERAL1, NUMA1, EPB41L4B, LSM12, WDR1, ALDH9A1, RPS23, POLR2B, ZNF92, CKAP2L, DMKN, MRPL19, DCLRE1A, RPS27L, DENND2C, AUP1, EHD4, AGK, TRAP1, SF3B6, PKM, RBM12B, GPATCH4, NR3C1, EMC7, COPG1, NOLC1, LTF, ARHGAP1, DNAJC7, PRSS1, ALOXE3, RSL1D1, GMPS, RPL19, RAB39B, DDX47, MCCC2, NFXL1, RPA2, MSANTD3, SMAP2, PCNA, NCAPD2, KSR1, ZC3HAV1, ATP6V0A1, THAP4, DDB1, CCT3, PSME3, JPH1, MGAT1, YY1, SERPINB3, CEP170, CHMP7, MRPS34, PGK1, LPCAT3, OXA1L, ATP5F1D, MRPL2, ERCC6, PRPF38A, CCT4, PFN1, ATP5F1A, CTPS1, MAPKAP1, RICTOR, SEC11A, GSTP1, TOP1, RACGAP1, DDAH2, ARHGAP23, EXOSC10, TAF9B, PGM2, SENP2, ARGLU1, SNRNP70, CLK3, HEXB, MRPS22, CLCN7, PDCD11, STK35, PPP4R3B, SYNE1, MAK16, POLR3B, GEN1, LDHB, DDX20, ZNF672, PCCA, COG3, EIF5B, SF3B2, CAPZA1, EFHD2, TRPM8, LCP1, DKC1, MCPH1, FRG1, PNP, LPXN, DEK, NUFIP2, NKRF, LIMS1, GART, POP1, ATP6V1H, GEMIN4, PAK1IP1, FIBP, TAPBP, FLNB, ARMC6, TCERG1, ABCB8, RCL1, TAF2, RPL18A, NDUFS1, SNX5, ILF2, HBB, RPS19, DNAJC19, GNAS, BCAP31, SCCPDH, SIN3A, CAPZB, RPL36, PDS5A, OBI1, SAP30L, ZNF770, FRMD6, MRPS5, CAMTA1, SPTLC1, RPL31, ZBTB11, PPIL2, LARP7, DOT1L, ZNF148, MAIP1, EXOC3, PSMD11, FMC1, HSPH1, ARMCX3, SENP5, TRAPPC5, DYNC2I2, OSBPL3, PC, DAP3, SNRPD2, SERPINC1, XPO1, SECISBP2, ERH, ASCC3, RBM34, SERPINH1, YWHAG, PHGDH, NDUFS7, NAT10, DNA2, COLEC12, DENND4A, DIP2A, ETF1, PSMB7, ME1, SND1, ESCO2, FLNA, PSMB4, CASC3, ZNF512, EEF1G, PPP1CC, FH, SEC63, NOP56, PKP3, AKAP17A, RUVBL1, CLU, GMPPB, YME1L1, APOBEC3B, HSP90AA1, CWC25, LSG1, IMMP2L, ZMYM4, MRPL47, TJP1, SMARCD2, GTPBP2, POLR1C, TSPYL2, TWNK, UTP6, GGH, EIF3A, PBRM1, TBC1D30, RAB11FIP1, SGO1, ZNF146, ATP5F1B, NDUFAF3, CDK6, RPL27A, TRNT1, VAMP7, WDR18, SLC2A1, GMDS, PLEKHH3, ALG13, KLF13, NUAK1, U2SURP, SYCP1, BAG6, EFCAB5, SAR1A, RIOK1, NOL7, B4GALT7, SFXN1, PTK2B, CCDC8, A2ML1, SLC25A22, DIMT1, DDX31, ESYT2, FSCN1, HIPK1, DDOST, RPL22, SETD1A, RRP36, GTPBP6, GTF3C1, MACROH2A1, SON, SRPRA, INO80, HYOU1, ANXA5, DCTN1, PLRG1, SYPL1, PRPF40A, CTNND1, SCAF1, DNAJC1, ZC3H15, UCKL1, MRPS16, SLX4, MAGEC1, RAB27A, PDIA3, ZNF598, C19orf47, ATF7IP2, TCOF1, PSMC5, CDK5RAP2, RPS11, BAZ1B, AIMP1, DGKE, ARL6IP5, MTHFD1L, ASS1, RANBP6, KDM2B, PHC3, ZNF107, MAPRE2, CHD6, FARP2, IK, TRUB2, PPIB, PI4KA, TOMM20, NACA, EIF2B3, TSR3, SLC39A3, MRPL30, DSP, TTC3, ZNF273, ATP5PO, RMP64, FAM120A, HLTF, TOR1AIP1, ZNF687, PPBP, DNAJC16, UNC45A, SLIT2, MRE11, NSF, ALDH1B1, HTRA2, RNF138, TMEM35B, MORF4L1, CBX2, PEBP1, HNRNPC, MSI2, ILF3, PRDM2, TOP2A, TIMM29, ELAC2, LTV1, ZFP36L1, EXOC3L2, TUFM, EI24, PPT1, ABCE1, PA2G4, SGSM3, HAX1, RCC2, SUGP2, MRPL34, VPS26A, ZNF512B, RPS5, FIZ1, ZNF106, WDR77, XRN1, DNM3, EGLN2, TGS1, HEATR1, CCDC15, MTCL1, ARHGAP18, SF3B3, AKAP13, TRIM28, GALNT5, MRPL20, PAM16, UCHL5, ZNHIT3, SSBP1, RAE1, ZNF589, ANKRD17, RPAP2, EEF1D, SPTBN4, HMGB3, PSMC2, PDIA4, RPS13, MTERF1, FABP5, RPS27, RBFOX2, EIF4G2, SRSF9, PHKG2, MRPL33, CBX4, ASAH1, DECR1, ZC3H11A, DCD, TMED4, R3HDM4, GEMIN2, ACTL6A, ATAD3B, SLC1A5, SULF1, SLC25A10, HSPA2, STMN1, TOGARAM2, TMUB1, GNL3L, PBDC1, CHD7, SF3B1, PRDM10, COL1A2, ARHGEF1, HNRNPF, RPL24, PATZ1, CHMP2B, RFC1, DCXR, STOML2, RAB11FIP2, PUF60, SURF6, PDK3, MGST1, TUBB, ARG1, KIF18B, TAF5, SRPRB, YIF1B, PINX1, TAF1B, KIF14, RSBN1, GSN, ZBTB10, MAP7D1, SLC27A4, BMS1, PHF8, GUF1, POLR1A, ZC3H7B, ATIC, ELOB, NOB1, NSD1, LYLDT1, CLIC1, DDX41, HSP90AB1, SMARCC1, VCP, MDN1, XRN2, PRR14, GLRX, NUAK2, GTF3C5, B3GALT6, PSMB6, SPTBN2, TPM3, BRD3, TYK2, PDIA6, MRPL22, TAF15, EIF3G, TMEM263, YWHAQ, DNAJB12, STX5, RPL38, POLRMT, SNU13, TRIM56, SENP3, SKIC3, PHLDB3, LSM11, INVS, DTYMK, ALB, PARP1, EEF1A2, NARS1, GM2A, ABT1, ZNF93, RPL34, GET3, PSPH, PSMD1, FAM161A, KIF20B, ARCN1, SSR3, TMEM126A, ZCCHC4, PGRMC1, LYRM1, NBN, ETFA, SLC25A3, SLC3A2, EFTUD2, GTF3C4, SLC25A5, DNM1L, MEN1, ZNF346, HDAC1, PSMC4, KEAP1, UQCRFS1, USP9X, KIF18A, CASP8AP2, PRDX6, BOP1, RPS8, HSPA9, IGHMBP2, PCM1, HSD17B12, PFKM, ZNF280A, TSLIG3A, UBN1, GALNT2, SNRNP27, AP3D1, CTSA, PPP3CB, N4BP2, SDF2L1, ACO1, XPOT, RTCB, PRORP, ATF6B, PLD3, H1-0, EIF3I, FASN, MYBBP1A, SLC25A21, XRCC1, GAPDHS, STARD9, PXMP2, SFXN4, SUCLG2, TTLL12, VRK1, RPL7L1, HECA, TFIP11, SMPD4, PTPN13, HDHD5, DHX9, SERPINB4, PSPC1, KIF2C, DNAH10, TMEM11, DDX21, FAM13B, COPA, EDC4, NSUN5, AHCTF1, SMARCA5, COL1A1, HSD17B4, SNW1, HNRNPR, APOD, CPSF1, RNF213, DLAT, TMA16, MAP7D2, PLEKHA7, SNRPD1, SET, ZNF594, PRPF8, MT-CO2, RBBP4, TUSC3, PWP2, CPNE9, PPP1R35, FDPS, CPEB4, AMOT, TBL2, SMC2, CDK1, TIMELESS, KHDRBS1, ACACB, TARS1, SRSF4, AARS1, DSG1, RBBP6, NCCRP1, TOLLIP, DHCR7, MRPS2, RASAL2, SCUBE3, HK1, ZFC3H1, SPOUT1, CPVL, SNRPD3, REXO5, CSTA, NHP2, MRPS14, DDX60, ZNF66, EMD, NEIL3, ISYNA1, DDX39A, APOL3, BPIFA1, LATS1, RALY, PSMB1, SERPINB8, IMPDH2, SDF2, KPNA2, IFT56, EPPK1, PPAN, SDF4, ZNF317, UQCC5, CLK1, TFRC, MLLT6, ANXA2, STIP1, ARHGEF2, SNRNP48, MAL2, COLGALT1, BCLAF1, NAA15, RNF214, PEPD, CUL1, CDC25C, EIF4A2, RPS15A, TAP2, CYCS, ERGIC1, TM9SF4, FLOT2, RRP12, HSPA6, ZNF101, ABCF2, MINDY4B, ORC1, RAB6A, CAVIN1, ZG16B, GPATCH2L, HACD2, RBM8A, PMPCB, RAB33B, UACA, CEP57, CANX, USP1, SEC16A, SDAD1, HNRNPA2B1, MRPL23, CEP85L, APOC1, COX6C, PWWP3A, GOLGA3, EZR, MYO9A, THOC6, LYAR, ZFP37, RBM6, TGM3, RAD51B, FAU, PISD, NDUFB10, CTSV, RPS26, LRRK1, CLUH, MYNN, MICOS13, KHSRP, SDR9C7, MKI67, BEND7, KIF1B, EPB41L5, LIME1, ESYT1, TRIP13, RTCA, UPF2, G3BP2, GBE1, AGTPBP1, SAMHD1, ARHGAP30, HNRNPM, ZBED5, AFG2A, NDUFA9, KPNA1, UFD1, RAB5A, LPCAT1, MRPS26, TMED5, PSMA2, HPSE, VCL, RPL8, TRIM26, ATP6V1A, DMAP1, PDHB, RBM25, TRAM1, DNAAF5, GPI, ATP13A1, CCT5, TARS2, TFPT, TRAIP, RPL36A, TRIM33, RPL28, ZFP91, ZNF609, TMEM165, TMPO, SDR42E1, KNL1, ASPM, PPRC1, KRCC1, GTPBP4, PSMD12, EIF4A3, RAP2C, RFT1, REPIN1, TMED9, DNAJB6, MBD4, RPL26L1, RARS1, MPC2, GLG1, AP2B1, MRPL48, UTP4, RACK1, DCLK3, CNP, RBM14, LAMP1, DCP2, SLC35B2, RPL30, H1-4, GAR1, JRK, MARS1, MYLK, GBF1, RDH11, ATP5F1C, ERP29, NUP214, BKGD, RPL32, TSC1, RPL4, IL37, ERI1, RECQL4, C11orf98, GARS1, TMEM70, MYH14, MSN, LSM10, C1orf226, LRRC15, RPS12, LARP4, AKR1C1, P4HA1, MATR3, SPICE1, SPEN, UPF3B, MCRS1, ZNF724, MAP1S, MCM3, RPL37A, RECQL, RPL11, RPN1, SUGP1, METTL17, S100A7, FAHD2A, GLA, DIDO1, CHD4, NUP205, HIC2, DECR2, FLG, RBM15, MAP7, U2AF2, SRRM2, TMED10, CHERP, HERC2, PTDSS1, POM121C, COPZ1, PTRH2, SAMD1, ACTR5, PRRC2A, MRPL14, CCDC134, RAD50, VDAC3, ST18, PRMT1, DHX33, TRO, U2AF1, CALML5, CPSF7, PPP1R16B, FYTTD1, CCDC86, AP3B1, NUP153, DTD2, NKIRAS1, IRAK1, CPT1A, ZNF652, PSAT1, FAM20B, HARS1, NUDC, COQ8A, DNAJC25, SLC25A4, EIF2B4, NKAP, LGALS1, CLTC, CNOT1, OSGEP, NDUFA10, PTPN1, SSR1, RIPOR3, STT3A, MCM9, EXOC2, IMP4, EIF4G1, ANKHD1, JSRP1, ALG2, SART1, FN1, ZBTB48, RPLP0, MPDU1, CCT7, FAR1, ZNF449, TSPYL1, CAPN1, SWT1, FUBP3, PABPC4, DROSHA, FADS1, FANCI, VANGL2, ARHGEF40, S100A9, RBMX2, RLN1, DARS1, ACTN4, ZBP1, RPL13A, JAKMIP1, LETMD1, ARF4, REEP3, DHX37, EPS15L1, AHSA1, MAST2, KRR1, RPL3, MRPL54, SSRP1, AP1G1, DUSP5, RPL14, AFF1, TAF1C, RABL3, ALDOA, BDH1, RBIS, ASCC2, HMGXB4, GULP1, PES1, POLR2H, TUBB4B, MFAP1, POTEJ, NUP93, HLCS, LGALS3, MPP1, PDK1, PRDX5, CARS1, EPRS1, PFKL, LETM1, RHEB, MRPL58, FAR2, IL36G, FUBP1, GTF3C2, FLII, SCAPER, TAF6, ZNF714, WDR33, COPB2, PCMT1, YWHAZ, RPL10A, KNTC1, RAB11B, ABCF1, PIK3R2, MTCL2, NOC4L, TEKTL1, JAK1, LTN1, WDR46, SRM, CABLES1, GLRX3, CYB5R3, INO80B, RPL12, SMARCE1, FAM193A, NKIRAS2, RANBP2, YTHDC2, LYZ, IARS1, HDLBP, CAPNS2, ABCD3, CPOX, LRPPRC, ELOC, CFAP45, STAU1, HDDC2, YTHDF2, AHCY, VPS52, LCN1, THRAP3, HIRA, ACOT8, BRD9, PSMD14, DYNC1LI1, RBM41, FASTKD4, APOA1, ITGB7, UBAP2L, RUVBL2, OR52J3, HSPE1, RPL5, IPO5, APEH, MOGS, SLC1A4, VTI1B, INO80D, GGCT, TRMT10C, TOP3B, SRSF7, UTP20, ZNF593, CCT2, ELAVL1, HP1BP3, CAPN7, BCR, VAPA, MTA2, MSL2, RADX, ATXN2L, NR2F2, RAN, AP3M1, IMPA2, ELOA, MYADM, WDR76, COPB1, CEP350, RAB24, TIGD4, TMEM43, CTSD, APOBEC3G, CAP1, ATP1A1, SHB, DERL3, FARSA, SNAPC1, PRDX1, MTNAP1, PARK7, RPL7, KCTD17, ZNF100, ASPH, POLR2A, NOP58, ZFP1, LIMA1, KIFC1, NOC2L, ECM1, GZF1, ZNF22, DACH1, POLD3, PRPF6, PHC2, IDH1, LYPLA1, GALK1, NCAPH, EIF3L, DCAF13, DBT, RPL7A, TFPI, CIZ1, MED26, IDH3A, FAF2, HADH, CDSN, DNMT1, CHD1L, DNAI7, AIMP2, IQCB1, A2M, RPS6, TMEM109, CWF19L2, YLPM1, NEURL4, MAP9, PRMT5, HBZ, GLE1, WDR3, DDX10, RPP25, RAB11FIP5, PLEKHA5, ARHGAP11A, SLC38A5, USP54, TMEM183A, NOL11, YBX1, CNTLN, RAF1, ZNF791, TYMP, GFI1B, ZNF668, PDE3A, BAG2, TRIM71, CRYZ, TMEM238, ZNF281, CCNB2, TBL3, LENG8, DHX15, GCN1, EIF3D, DDX27, CEP78, MPO, PRKD2, KLK11, PKP1, PELP1, ARL6IP4, GPAT4, HAL, AP3M2, NEK1, PABPC1, POMGNT2, CORO1A, PGD, ZNF761, ANKRD26, INTS12, NRL, ANAPC10, NDUFA13, SLC16A1, ZBTB21, SEC61A1, MCTP2, AGO1, DDX23, UCK2, C2CD2L, LIPE, PRPF4, TMSB10, NSA2, GTPBP1, BBX, AHDC1, GNA12, COXFA4, KIF4A, RPS7, PI15, SNRPB2, PRMT3, PRRC2C, MTPAP, ZNF48, FHOD1, PPIL3, IMMT, ALDH1A3, EIF3B, AFG3L2, PKN2, LARS1, AFP, APOE, ANKRD11, COX15, GANAB, SEC62, MCM6, RPS19BP1, RPL21, LRRC47, NELFA, OAS2, IAH1, LLGL1, ANXA7, MCM7, SLC7A5, NLRP1, TUBB2B, SQOR, TRIQK, RNH1, BLMH, SCGB1D2, BUD13, MRPL43, IRS4, BZW2, MECP2, IQSEC1, PDLIM5, NOP53, RPS29, MYO18B, PPP1CA, POLD1, FIP1L1, GSDMA, UBR5, MLLT10, EBNA1BP2, NIFK, TKT, OSBPL8, TRIM21, CENPU, CCT8, STK39, NUDT21, CCDC106, MAP4K4, TFB2M, ASPRV1, MTDH, CDC5L, LRRC59, AKAP9, LSM3, RHOT2, OCIAD1, EXO1, SEC22B, EMC1, PEX16, PHF20L1, CKB, IFI16, RBM12, CPS1, BRCA1, HJURP, PTPN14, RTN4, RPS18, PAICS, ACIN1, PNPLA6, SAP30BP, MSH2, YARS1, DHX57, SPCS2, HADHA, IGF2BP1, ABL1, PIGR, EXOC4, RHOT1, THAP11, GTF3A, HS2ST1, DAB2IP, FLNC, QPCTL, TM7SF2, DHX35, INO80E, DHX29, RFC3, TIAL1, EXOC1, CCDC22, IRF4, FAM111B, RBP2, EWSR1, EIF2AK2, CCN1, DNAJA1, DEPDC1, MARK2, FOXRED1, PCNT, QARS1, MAT1A, TENT2, THEM6, ARID2, CTCFL, SRSF3, PRKD3, GRIK5, LEMD3, CSE1L, MYH11, TXN, FBXL3, HBD, FAM32A, TPI1, BZW1, LDHA, POR, GRSF1, LMNA, UFL1, HSPA4, IL1RN, IBTK, SCAF8, LARP4B, CDC23, SMG8, MSH3, MAP1B, SERPINB5, HDAC2, CKAP4, CPAP, AFAP1, CAVIN2, GLYR1, NUFIP1, AP3S2, TBC1D10C, NAV1, DENND4B, RPL15, HSPA5, IDH2, MRPL21, IKZF1, SACS, RPP25L, PURA, UGDH, ACLY, CKAP2, MT-ATP6, HNRNPK, MYPN, MCM4, MRPS27, OLA1, NDUFS3, ECH1, MYH9, PPFIA1, MRPL11, SNX6, ATAD3A, CCPG1, IMPA1, SDE2, NEU2, TP53, VDAC2, RSBN1L, NOSTRIN, IPO7, PSMC1, MAGT1, CENPC, TPR, RAB30, RPS9, KDM4B, ESPL1, UTP11, MAGEB2, MDH2, RPLP2, UBTF, MAP7D3, VPS4A, PDXP, RPS4X, AP2A1, ZNF836, ARL10, HMGCS2, TARDBP, ATP5PB, ADAMTS1, ENO1, TMEM167A, SPI1, UBR4, EBP, SFN, PELO, RBM17, PLEC, PFAS, RTKN, CYBC1, MRPL40, LBR, NUP88, SSR4, UAP1, EIF4A1, ACTR8, ALDH18A1, CDC42BPA, MSI1, ERAP1, SLC25A20, PRDM15, MAST3, WDR5, TUBB2A, ZNF768, DHX30, ARL1, LUC7L2, BCOR, RPL23A, NBR1, HELZ, PHF2, GNL3, VPS35, GPNMB, MOV10, SARS1, UTP14A, GATA1, ZNF675, SLC25A12, FERMT3, APOBEC3F, LRIG1, TMCC3, SEC31A, PGM3, RPS2, PSMA7, AP2M1, MAP4, BMP2K, TEX10, SLU7, KIFC3, UTP15, PDLIM7, SRP14, PBXIP1, HNRNPDL, FCMR, ARPC4, ORC5, ALDH1L1, VAV1, PSD4, ZNF385A, PRAME, NDUFS2, CCDC59, SLC25A33, ZFP64, ALDH1A1, DLD, TP53RK, WFS1, POLR2L, RPL27, GSPT1, SEL1L3, GSTO1, PDCD6IP, ATP5MK, UQCRQ, CSDE1, WIZ, SETDB2, CCT6B, ORC4, SEC61B, COL18A1, TMEM214, POP4, BARD1, RPS17, CFL1, PSMD3, MSL1, EHMT1, TEX44, CXXC1, IQGAP1, RTRAF, MRPL37, RPS14, TAF4, ESF1, PAXBP1, UBE2M, HUWE1, MCM10, ARHGAP19, RPS24, SCO2, UBA1, CHCHD3, INTS6, ANPEP, C1orf35, FARSB, PRR4, HSPD1, NES, PCCB, TRHDE, SPTBN1, HBS1L, CDC6, RP9, BRIX1, ARPC5, CALU, GTF2I, LONP1, NNT, ZC2HC1A, KMT2A, CDCA8, SMC1A, RNGTT, DHRS11, ISL2, POLR1E, EEF2, HERC5, NAP1L4, MBOAT7, CTR9, PTCD3, WDR75, ITM2C, COIL, RPL17, ANXA11, ZNF276, DSC1, ADH1C, DDX46, UTP3, MRPL16, ZNF136, KTN1, LLPH, ITIH4, MCM5, DDX56, CDK9, CBR1, RCN1, PASD1, HNRNPU, SPTY2D1, PRDM1, RITA1, XPNPEP3, PANK4, PCDH19, SUCLG1, SLC25A19, BCKDK, NOL10, RPL26, FKBP5, AATF, DARS2, PHB2, RPL18, CDC20, TASOR, KPLCE, ATP2A2, LIG3, TIMM44, ACP1, TM9SF2, DHX36, MTREX, NOC3L, PSMD13, PRPF19, DPP3, DOCK2, RGS22, MRPS23, AZGP1, FEN1, MAGED2, MYCBP2, ZNF483, ABCB7, LGALS7B, CEBPZ, DNM2, KIF2A, RRP9, GAB3, RAC2, SFXN2, GSTM5, SMC4, UNC13A, PSMA3, TICRR, CDKN2A, AGFG1, NPAT, PRC1, CHIA, MRPS31, SGO2, SFI1, RPS27A, RHAG, SPATS2, NDUFS8, RIOK3, PPIA, AKAP8L, NCSTN, CDC45, EEF1A1, EIF3F, G3BP1, CAPRIN1, PKLR, CISD2, HBA2, MPHOSPH10, DNAJA3, C5orf22, NUDT5, RPL36AL, DDX1, SRSF1, GRK6, CRNN, CSNK1G3, RPS3A, AGPAT5, HSD17B11, RANGAP1, MELK, STS, APOB, ZNF121, CAAP1, CA3, SULF2, TIMM17B, OAT, SSB, USO1, TCF25, ZNF708, TTC27, SYNCRIP, PRPS1, VRK2, FASTKD1, ZKSCAN8, HRNR, PSMA1, RPS15, FTSJ1, MACO1, TRAFD1, NONO, ZFR, MAT2A, MRM2, ZNF622, PSMD5, ZNF189, ZBTB41, SEMG2, DDX24, NME1, PRR11, SCD, STT3B, TFB1M, PPP6C, PFKP, MDH1, ANXA6, DNAJC21, TSR1, SHROOM3, POF1B, FBXO11, CLPTM1L, KDM5A, TIMM21, WDR6, DDX55, COX4I1, NTPCR, DDX49, RBL1, ALG1, PKP4, DDX18, ITIH2, GSTA5, MTCH2, NDUFB4, PPHLN1, CSK, MPG, CRNKL1, DNAJB9, PRKAG1, FKBP11, RPL13, SLC30A5, NEMF, MAP3K21, NOS1AP, HSPB1, EPS15, SLC25A11, PSMA4, ZMYM1, TUBA4A, STAU2, AURKAIP1, CTSC, CBX6, TTK, S100A2, ATXN2, RNPEP, OVOL2, DDX52, DICER1, FSAF1, CABIN1, DIAPH1, RFC4, WARS1, RARS2, ZGPAT, URB1, INTS1, PRR14L, HSPA8, CPA4, ELL, RAB9A, ZNF24, ATAD5, THOC1, EIF3E, RRP7A, MCCC1, PGAM5, KNOP1, DYNC2I1, WDPCP, FLOT1, PTBP3, PKP2, NFRKB, SERPINA1, CLN6, ADAR, RPL10, MRPS11, PSMB5, SKI, COQ5, SMYD3, IDE, PRKAR2A, GPAA1, CPSF3, TBCD, MTHFD1, IPO4, SRP72, TM9SF3, PRDX2, CLINT1, RBFA, P4HB, TRMT2A, MRPS15, DDRGK1, IMP3, DEPDC1B, UMPS, SERBP1, PPP2R1A, WDR12, NAGK, TGM2, ALG3, CWC22, CDK17, LMOD1, CCDC71L, RPN2, NSD3, DRG1, RRP1B, NOM1, POLR1B, ZC3H7A, CBX3, VARS1, NUTF2, REST, SNRNP200, BSG, RIF1, H1-5, ERCC2, ALDH3A2, PLBD2, IFRD1, UPF1, STRN, DDX50, NUCLEOLIN, OPA1, DPM1, ECT2, CAT, SERPINB2, PSMD2, RRBP1, RPS10, RAB32, RPL6, DDX60L, FAM111A, HEATR3, RFC5, BCLAF3, PUM2, IGLL5, CIRBP, PNMA8A, HSP90B1, PICALM, DAD1, ARL5B, NOL8, GDI2, NUSAP1, RPL39, PLCH1, DMTN, ALDH2, LMAN1, LSM7, BPIFB1, LRRC40, ACSL3, SLIRP, DNAJC14, TCP1, GNL2, CDC27, RPF2, ENAH, ZNF26, INO80C, PSMD8, PYCR2, REEP4, WNK1, CAND1, GTF2F2, EIF2S1, PSMA6, ACSL5, FXR1, RPS6KA4, PPA1, STON2, TTF1, RAB7A, NKAPD1, HELLS, PRDX4, FAF1, NOL12, KIF23, YWHAE, PBK, RFC2, GOLGA6L6, SPTA1, MRPS9, SUCLA2, ERCC3, PLBD1, PIP, IGF2BP2, VANGL1, MACF1, TNRC6A, POLR1D, HNRNPUL1, TAOK2, PHF6, ZNF280C, PML, TECR, LAS1L, LARP1, GAPDH, SCO1, DIPK2A, VPS72, DYNC1H1, TTC31, CST6, GEMIN5, HNRNPH3, ELP3, SRP68, SLC25A1, IARS2, VIM, SBSN, DHCR24, NSUN4, COL3A1, ADAM10, TFAM, ANKEF1, UBE2K, TOR4A, DGAT1, ZNF772, ZFP62, MRPS35, CERS4, DDX17, COX20, RIOK2, PDHX, ALAD, RO60, TIMM50, WDR41, ANXA1, BTAF1, FAM133B, SCARF2, GBA1, FLYWCH1, PNO1, POLDIP3, AQR, NUP155, RASAL3, MAD2L1, ABCF3, MCM3AP, GLUD1, TUG1, NUP107, CDKAL1, EIF2S2, DDX5, RPA1, EHMT2, NOP10, SELENBP1, RBM39, ZNF629, CCDC88A, SLC25A13, PREB, RBM10, SENP1, PTPN6, ARF5, DDX3X, FTSJ3, ANKRD34C, C3, MRPS28, YBEY, MYEF2, DIS3, S100A11, NET1, ADA2, H1-3, SLC25A6, METTL13, GDPD3, TAF7, SERPINB6, TGM1, ZNF526, AIFM1, PTCD2, RBM27, ADNP, KIF22, CPSF2, PCBP1, PPIP5K2, EIF6, POLR1G, EZH2, CA2, TUT7, S100A8, POLR3A, CDC73, NPEPPS
Column: pnas.2514521123.sd03.xlsx-K562_peptide_Raw_data-Genes; pnas.2514521123.sd03.xlsx-K562_Protein_Raw_data-Genes

Genes (80): SDAD1, RPL24, SGO2, RPS25, ASPM, ZNF800, SENP2, TOP1, RPS23, RPS5, TECR, MCCC2, PUM2, PC, SLC25A5, RPS19BP1, POLR1E, RPL4, GNL3, RPL13, NOL9, IMP3, GPATCH4, RPL28, DIS3L2, NOL7, C1orf35, CEP57L1, RRP1B, KTN1, RPS27, NOL12, MRPS15, TMEM33, RPL38, BRD9, FBL, YY1, KNOP1, TRAM1, ACACA, RPS6, FUBP3, TBL2, NOM1, VAPA, UTP14A, TTC31, RPS16, NUMB, VPS72, RRP12, RPL23A, EIF5B, CCDC59, RPS27A, MYBBP1A, H1-3, DKC1, DHX37, RPL7, REEP3, POP4, RPL27A, MYH7B, SNU13, NOP58, RPS20, GULP1, GNL2, YLPM1, SRPRA, RBFA, TTF1, SDR42E1, CEBPZ, SMC1A, RPS18, RPL39, FTSJ3
Column: pnas.2514521123.sd03.xlsx-K562_signficant_peptides_string-queryItem

Genes (81): NOL12, PUM2, NOL7, MYBBP1A, RPL38, DKC1, FUBP3, SGO2, YLPM1, SRPRA, RPS23, SDAD1, FBL, TRAM1, TTF1, FTSJ3, GPATCH4, ZNF800, RPS20, KNOP1, ASPM, RPS25, SDR42E1, RPS18, TOP1, RPL13, DHX37, TBL2, REEP3, RPL39, SENP2, RPS27, RPL4, TECR, PC, MRPS15, GULP1, DIS3L2, VPS72, RPL24, H1-3, RRP12, CEP57L1, UTP14A, RPS6, RPS19BP1, NOM1, NOP58, SLC25A5, TMEM33, RBFA, NOL9, IMP3, POLR1E, RPS27A, GNL2, EIF5B, RPL27A, TTC31, MYH7B, POP4, NUMB, RRP1B, RPL28, ACACA, CEBPZ, RPS16, MCCC2, RPS5, RPL23A, BRD9, VAPA, GNL3, SNU13, RPL7, C1orf35, YY1, CCDC59, DNAJC9, SMC1A, KTN1
Column: pnas.2514521123.sd03.xlsx-K562_signficant_peptides_string-preferredName

Genes (470): MRPL20, TCERG1, UTP3, RPS3A, HSP90B1, SNU13, HNRNPC, RPS27L, DSG1, HSPA5, H1-3, MRPS16, ZNF512, ALOX12B, ARHGEF2, HSD17B12, LDHA, HADHB, S100A8, ATXN2L, NDUFA6, NOP58, PSMA4, HNRNPDL, LRRC59, RPS23, MATR3, RPL23A, RAN, PCBP2, EEF1A1, TOP3B, RPL13A, SURF6, DHX15, FRG1, RPL18A, VRK2, NOL9, TMCO1, SEC61A1, RPS25, PRSS1, PRPF40A, YLPM1, SERPINB12, DDX39A, ESCO2, POF1B, IARS1, DDX27, NOC3L, DDX3X, NDUFA13, POP4, YY1, MRPS12, PIP, MELK, TXN, DNTTIP2, TRAP1, NEMF, RPL5, RPL37, CEP78, RAB6A, EEF2, RPL14, NUFIP1, ZNF385A, RPP30, NET1, MTMR11, BBX, ATP5F1A, VIM, DNM2, ESYT2, RRP1, RAB11B, MDH2, AZGP1, RPL37A, MRPS15, RHOT1, CGGBP1, RPL24, CAVIN1, THAP11, SLX9, MAP7D1, PKP1, NHP2, WDR76, ATAD3A, H1-10, TPI1, EEF1G, SDAD1, SSR4, ANKHD1, RPL7, PPIA, RPS13, HNRNPU, PABPC4, RPS3, AFG3L2, FABP5, SPICE1, PNP, PINX1, DDX10, MTDH, GNL3, DDX5, CCT2, RBFA, UTP11, THOC2, NOC2L, GTPBP4, GNL3L, USP36, DDX41, UPF1, MRPL2, SERPINA12, TMEM183A, EIF2S1, NTPCR, RPS20, HADHA, DDX17, HSPB1, TMED10, U2AF2, HNRNPK, LTF, NPM1, FIP1L1, KTN1, PRAME, CASP14, CAPN1, TFPI, ZNF281, RPS6, RPL18, PRKDC, RFC2, ECM1, DIMT1, NOL12, AP2M1, TMPO, NOP53, CTSD, STAU1, RPL6, GAR1, RPL7A, RPS27, DSP, MPHOSPH10, NIFK, TCOF1, RBMX2, RPL3, ACACA, TAF15, TRMT2A, ESF1, RPL26, PSMA7, RAB5A, PHF6, DAP3, SGO2, MRPL16, SUGP2, RPL21, RBM39, RPL31, RPS18, SNRPA1, JUP, QPCTL, DHX36, FLG, CCDC59, PCCA, P4HA1, EIF2S2, RPL8, RPL35, HSD17B4, HNRNPM, RPS5, MAGEB2, RPL39, NAT10, DDX56, COIL, RPS9, FLG2, VAPA, PES1, PEPD, WDR3, IMP3, DTWD2, DNAJB6, NOP56, ZNF638, VCL, MYO9B, DKC1, RPS2, RPS4X, ABCF2, CCT8, RPS17, GPATCH4, GALK1, EIF4A1, NOB1, POLR1G, SERPINH1, ERAL1, TUBB4B, NOC4L, RPL11, CCT3, S100A7, RPS16, GSTP1, TECR, MRPL10, TBL2, FBL, KPNA2, HSP90AB1, UTP14A, PRPF19, LGALS7B, CSTA, DDOST, DHX37, PRSS3, TRAM1, RPS8, ELOB, LYAR, ARG1, PHB1, ATP5F1C, STAU2, DDX52, RPL36AL, RPL4, ARAF, ZNF93, DHX30, FUBP3, SERPINB3, RPL19, AURKAIP1, HBZ, ASPH, PABPC1, C11orf98, MOV10, SSB, PKM, PSMA3, DDX54, RTN4, METTL13, H1-5, AP3D1, HRNR, EBP, RPS15, MAD2L1, CAPZA1, NOP14, CLINT1, EIF4A3, BLMH, PHF8, KHDRBS1, MRPL33, ALB, ARF4, TCP1, MCCC2, RFC3, MYBBP1A, RRP12, RPS11, CCT4, SRP72, KIF2C, PSMB6, CCT6A, CDSN, H4C16, SSR1, NSA2, KNOP1, PRPF8, TPM3, TUBA4A, NOL10, RO60, PRDM10, MKI67, RPL34, DHX9, CAT, DNAJB11, FASN, HNRNPUL1, EIF6, UTP15, RBM14, PCBP1, TMEM33, CAVIN2, RPL38, PRMT5, FTSJ3, ZNF708, RBM17, UTP20, RPS14, FAU, RPL12, GTPBP2, CCT5, NOP16, SNRPB, HSPA9, AATF, FARSA, RFC5, POLDIP3, EMC7, NOL7, NUFIP2, MCCC1, LDHB, PTDSS1, HACD3, VDAC1, LAS1L, LTV1, PRDX2, LRPPRC, CLIC1, ENO1, MAGT1, SNRPD1, MYH7B, RHOT2, REEP4, MCM7, SNRPD3, RPS26, TTF1, DNAJC21, WDR36, SLC25A5, RRP1B, SFPQ, RPL10A, NCCRP1, POLR1C, TOR4A, PRDX1, BRD9, CCDC47, MAP7D3, TOP1, ANXA2, COL1A1, MTCH2, CDC5L, PCCB, POP1, ABCF1, ZNF346, MSN, TRIM25, TGM1, ARL1, POLR1E, SLC25A3, DARS1, HARS1, HAL, GSDMA, GAPDH, ZNF106, RPL27A, CDC6, EIF5B, GNL2, NOM1, ATP5F1B, TUBB2A, ARGLU1, DCD, PRR11, SEC61B, KPLCE, CEBPZ, PNO1, CALU, RPL15, RPS19BP1, C1orf35, ZC3H11A, PLEKHF1, EIF2B4, PARP1, HSP90AA1, PRDX6, RFC1, IMP4, TGM3, PC, RPL22, RMP64, RPL10, VDAC2, RPL28, GGCT, RPS7, NGDN, HSPA8, RPL32, CPSF1, SND1, DDX21, RPL23, RRBP1, U2AF1, S100A9, SNRPD2, GFI1B, RFC4, MAL2, ZFP91, ILF2, TUFM, RPL17, RPS27A, DSC1, RPS19, RPL13, UBTF, RPL27, RPL36A, CTCF, RPS10, TUBB, DPM1
Column: pnas.2514521123.sd03.xlsx-Peptide_K562_proceed_data-Gene

Paper: PMC12867753
